Gene lists read by software from the paper's tables and supplementary files (Rummagene). Names were converted to human gene symbols, whatever the organism studied; row order is not kept.

Genes (23): DRAM2 USH2A LRAT RS1 PRPH2 CDHR1 PRPF31 ABCA4 CERKL WDR19 IMPG1 PPT1 TOPORS ABCC6 EYS RAB28 RDH12 IMPDH1 ARSG RPGR CRB1 RDH5 BEST1
Column: iovs-67-1-62.nxml-Table_1-Unnamed_6

Genes (27): RPE65 CEP250 CACNA1F USH1G AGBL5 OPA1 MT-ND4 RPGR CNGB1 CEP290 EYS COL4A5 PAX6 HPS6 USH2A ABCA4 CERKL ABCC6 MT-ATP6 OCA2 MYO7A RPGRIP1 PRPH2 HPS5 DRAM2 AHI1 KIF1A
Column: iovs-67-1-62.nxml-Table_2-Unnamed_7

Paper: PMC12859735
